Gene lists read by software from the paper's tables and supplementary files (Rummagene). Names were converted to human gene symbols, whatever the organism studied; row order is not kept.

Genes (6): ATM, ERCC1, ERCC2, ERCC5, XRCC1, XRCC6
Column: 41397_2020_Article_174.nxml--Gene
Caption: The allele frequencies of the evaluated candidate SNPs are shown in Table **2**  SNP genotype frequencies in the DKTK-ROG definitive radiotherapy datasetERCC2XRCC6ERCC1ATMERCC5XRCC1

Paper: PMC7840506
